Paper: PMC6776538
Gene lists read by software from the paper's tables and supplementary files (Rummagene). Names were converted to human gene symbols, whatever the organism studied; row order is not kept.

Column: 41467_2019_12273_MOESM3_ESM.xls-Twins_Diploid-IND_short
Caption: Source Data
Genes (57): ADAMTS1, ADAMTS5, AGPAT3, ATP5PO, BACE2, BACH1, BRWD1, C2CD2, CBR3, CBS, CFAP298, CRYZL1, CSTB, DOP1B, DYRK1A, EVA1C, GART, GATD3, GET1, HLCS, HMGN1, HSF2BP, HSPA13, HUNK, IFNGR2, IGSF5, ITSN1, KCNE1, KCNJ15, LTN1, MAP3K7CL, MORC3, MRPS6, MX1, NRIP1, PAXBP1, PDXK, PKNOX1, PRDM15, PSMG1, PWP2, RCAN1, RIPK4, RRP1B, RWDD2B, SLC5A3, SMIM11, SON, TMEM50B, TRAPPC10, TTC3, U2AF1, URB1, USP16, USP25, WDR4, ZBTB21

Column: 41467_2019_12273_MOESM3_ESM.xls-Twins_Trisomy-IND_short
Caption: Source Data
Genes (60): ADAMTS1, ADAMTS5, AGPAT3, ATP5PO, BACE2, BACH1, BRWD1, C2CD2, CBR3, CBS, CFAP298, CRYZL1, CSTB, DOP1B, DYRK1A, EVA1C, GART, GATD3, GET1, HLCS, HMGN1, HSF2BP, HSPA13, HUNK, IFNGR2, ITSN1, KCNE1, KCNJ15, LTN1, MAP3K7CL, MORC3, MRPS6, NCAM2, NRIP1, PAXBP1, PDXK, PKNOX1, PRDM15, PSMG1, PWP2, RCAN1, RIPK4, RRP1B, RUNX1, RWDD2B, SIM2, SLC5A3, SMIM11, SON, TCP10L, TIAM1, TMEM50B, TRAPPC10, TTC3, U2AF1, URB1, USP16, USP25, WDR4, ZBTB21
